Gene lists read by software from the paper's tables and supplementary files (Rummagene). Names were converted to human gene symbols, whatever the organism studied; row order is not kept.

Genes (10): CUL4A C19orf12 ASH2L SRP54 POP4 PLPBP GOLGA7 URI1 LSM1 DDHD2
Column: 12885_2021_Article_7888.nxml--CNV-gene
Caption: correlations between CNTN4 and RFTN1 gene expression and SNV locus. Table 5 and Table **6**  The top ten most significant correlations between RFTN1 gene expression and SNVsPRAMEF14ABCA12ACOX1ADAMTS14ADCY10AIM2ANK3ANKIB1ARHGAP15

Genes (15): KCNK1 ICAM3 CRLF1 TUBA3C DDX43 PALM3 FAM228A MKRN3 GTSF1 HOXC6 PRDM16 RASAL3 MYO1F GGT6 TDRD1
Column: 12885_2021_Article_7888.nxml--Expression-gene

Genes (9): ADCY10 ABCA12 ACOX1 ANKIB1 ADAMTS14 ARHGAP15 ANK3 PRAMEF14 AIM2
Column: 12885_2021_Article_7888.nxml--snvGene

Paper: PMC7942004
